Paper: PMC7245633
Source: Rummagene, which extracts columns of genes from supplementary tables. Genes are given as human symbols even where the study used another organism, and not in the table's order.

Column: 13567_2020_793_MOESM8_ESM.xlsx-Type_I_ISGs-Symbol
Caption: DEGs induced by ChIFN-λ in DF1 cells and those in LMH cells revealed that **8**  Additional file 8. Details of chicken types I, II, and III ISGs
Genes (150): IFIH1, PATL2, TAP1, GBP7, LPXN, FBN3, CCN1, IFIT5, TMPRSS2, TLR3, RSAD2, TRAFD1, IRF7, ZC3HAV1, ID3, DTX3L, SLC17A9, NPAS3, CELSR1, EIF2AK2, GABRA2, NT5C3B, ALK, DENND2D, TLDC2, CAMKK2, TAP2, EPSTI1, STOML1, UBE2L6, KCNF1, EDN1, SAMHD1, PPM1J, IFI35, SYCP2, OGFR, MITD1, FMO3, IRF9, NTMT2, IQSEC3, LY6E, RET, IFITM5, TAPBPL, ARL10, TOX3, CARD9, PML, STAT1, DHRSX, TRANK1, RXFP3, LOXL4, SMCHD1, SETDB2, FABP6, DLX6, FLT4, ADCYAP1R1, PXK, HYAL3, GBP1, MX1, BEST4, VSTM2L, PAQR9, MOV10, CCN5, FAM110A, B3GNT7, PROX1, IFITM3, SLC26A8, MCF2L2, DNAAF8, NMI, RFX5, NABP1, ITGB3, NEURL1B, PARP12, PAK5, PHYHIP, ADA, C3, BIRC7, TTC31, ID2, DLX5, FSHR, NUDT13, CASP7, STAT2, PLK2, C1R, ETV7, GPR142, EDN2, LRRC25, ATOH8, TRIM25, CD274, ZNFX1, PIGA, CMTR1, STING1, KRT18, BMP2, KLHL10, USP18, PTPRN2, NBN, WNT1, SLC4A4, PARP14, RBM43, C8G, LMOD1, ADAR, PARP9, ID1, OTP, BCO1, ORM1, IRF8, CMPK2, DHX58, ZDHHC4, IRF1, SLC2A6, B4GALNT4, SNX10, PDGFRA, IFI27L2, EPB41L3, FOXS1, C1S, PANX2, GRIN2B, OASL, IFI6, LRRC32, HELZ2, POSTN, FMR1, NCMAP, SAMD9L, TMEM140

Column: 13567_2020_793_MOESM8_ESM.xlsx-Type_II_ISGs-Symbol
Caption: DEGs induced by ChIFN-λ in DF1 cells and those in LMH cells revealed that **8**  Additional file 8. Details of chicken types I, II, and III ISGs
Genes (209): CPS1, NTMT2, FKBP6, NACC2, TAPBPL, FILIP1L, TAP1, IRF1, ACSL5, TNFRSF11B, IRF8, SLC25A47, CCL4, ST14, IFIT5, CDK14, NPAS3, COXFA4L3, OGFR, PARP14, ZBTB20, SLC2A6, CAMK1D, MCF2L2, CX3CL1, NCKAP5, GCH1, IL7, ETV7, UNC13C, FOXG1, P2RX5, NOX4, LRRC31, TRIM66, MOV10, FLT4, ERAP1, EEF2, EIF4E3, SLCO2A1, TRAFD1, TRIM58, FSD1L, PDGFRA, PANX1, GFPT2, ACKR4, ARMC3, RFX5, IGFBP5, MEIKIN, FGFRL1, FAM184B, BMP3, SLC26A1, SAMHD1, KAZN, SLC25A29, GDPD5, IFIH1, ADGRD2, RHOC, CCN5, EPSTI1, SMAD9, NMI, SYCP2, BEST4, RET, UBE2L6, DENND2D, GBE1, CYP24A1, HERPUD1, ID1, RHOB, ID2, CD83, RASGEF1B, HTR2C, RNF144B, HPS5, TLDC2, BEND6, PARP12, EVI2A, ZDHHC4, ASPG, GBP1, CNTN5, TMEM140, SOCS3, PAQR9, C1R, TASOR2, HOXC4, IRF7, ADA, SOCS1, GATA3, CAMKK2, SLC23A3, ZNFX1, CAPN5, ELMOD1, DOC2B, CMPK2, TAP2, IGF2BP2, LOXL4, PCGF5, FGL2, MDM2, GPER1, ATOH8, ADGRL4, GLT1D1, NSUN7, PROX1, PATL2, ST8SIA4, TGFB2, OASL, TIFA, THSD7B, ARID5A, SIK1, MX1, TCP11, CD274, AUTS2, TRPV2, EXD3, PML, CHL1, ATF3, CMTM6, RNF19B, ADAMTS8, LRRC25, NAV3, CASP7, TLR3, HELZ2, PDE9A, NABP1, STAT1, TP73, GBP7, SETDB2, EDN1, TRPM6, PARP9, NLRC5, IFI35, RBM43, CAMK2D, PLEK, FOXL1, NUB1, EIF2AK2, SERPINB1, PPM1J, POPDC2, KLHL10, DTX3L, BCO1, INHBA, STING1, LIMCH1, CPEB1, TMEM45A, COL17A1, ADAR, DST, ADAMTS3, LRP4, FOXS1, CCN1, FLNB, STAT2, LRRC32, C1S, CD7, BMP2, CARD8, SERPINF2, OTP, IL15RA, SERPING1, PLCB1, FNDC3A, GDPD4, VCAM1, NPM2, CYYR1, CISH, IRF9, PLAAT1, IRAG2, POLD4, LMOD1, MYO9A, TMEM158, VSTM2L, JAK2, NALF1, APOA2

Column: 13567_2020_793_MOESM8_ESM.xlsx-Type_III_ISGs-Unnamed_1
Caption: DEGs induced by ChIFN-λ in DF1 cells and those in LMH cells revealed that **8**  Additional file 8. Details of chicken types I, II, and III ISGs
Genes (295): FILIP1L, SAMD9L, NAMPT, TASOR2, CAMK1D, SRD5A2, BAG3, GHSR, GP5, KCNJ5, OLFML1, SLC4A11, SLC13A1, LRRC25, AQP1, GLT1D1, JAK2, EVI2A, SIK1, BTN1A1, ELMOD1, USP18, ARPP21, PML, IRAG2, VAT1, TRPV2, CDKN1A, PDK4, PANX1, MDGA2, DST, RET, FNDC3A, SNAI1, CCN5, STING1, ARHGAP8, ETV7, GP1BA, ARID5A, CNTN1, CAMK2D, MAML2, RAB39A, AIPL1, PHLDA1, ID1, ADGRL4, CD36, IL15, COXFA4L3, WNT7A, DNAAF8, GBP1, GGT5, NUP210L, BCO1, ID2, APAF1, TRAFD1, GBP7, TRIM58, HELZ2, PLCXD1, IGF2, NTNG2, KAZN, CYP7B1, CMTR1, POFUT3, RBBP8NL, CNP, S1PR4, TBR1, POLD4, COL9A3, DTX3L, ADAR, IGF2BP2, CCL4, TAPBP, ACKR4, WNT5B, SMAD9, HK2, NR4A3, NACC2, SLC25A29, NPM3, PLAAT1, BMP3, HERPUD1, HELB, P2RX7, PPP1R3E, EIF2AK2, CISH, IL23R, BEND6, VSTM2L, SETDB2, IL4I1, COL8A2, NOX4, CYP1A2, HTR2A, GFPT2, SLC25A47, IFIT5, RNF19B, IL7R, CYGB, FOXS1, ST14, MCTP1, SERPING1, TNFRSF11B, B2M, TRANK1, CALHM5, CD7, VCAM1, MX1, CD274, NLRC5, IL7, DIO2, MUC2, SH3TC2, EDN1, KLHL10, BMP4, RSAD2, CCN1, HYAL3, ST8SIA4, ACSL5, OPRM1, XDH, OASL, ISL2, ASPG, HTD2, CLDN34, KCND3, IFIH1, OTP, IRF9, FLT4, IFITM3, PAQR9, NID2, IFITM5, CX3CL1, GLCCI1, PRRX2, NUB1, TRPM6, EXOC3L1, ADAMTS5, CD83, CMTM6, FGL2, UNC13C, MYO9A, CASP7, SLC17A8, TNIP3, ALOX5, EMILIN2, TCF24, SOCS1, PARP12, PARP14, BMP2, STOX1, MB21D2, PPM1J, USP50, TLDC2, RASGEF1B, ID3, SH3RF3, FOS, ADA, TAP1, C1S, TULP1, SNX10, SMCHD1, CYYR1, ADM, ZNFX1, SEPTIN12, C8G, SLC5A9, PXK, RELN, DDX60, SLC2A6, FGFRL1, INSM2, CALCOCO2, SLCO2A1, FABP6, ARMC3, MOV10, DENND2D, TMEM140, IRF8, IRF7, POU2AF1, MITD1, OGFR, TAPBPL, SAMHD1, CMPK2, GBE1, PATL2, RBM43, ASS1, COL3A1, CACNA1E, IFI6, TAP2, NMI, MEGF11, STK32A, ERAP1, FLNB, CPEB1, LY6E, LIMCH1, SERPINB1, ATOH8, NEUROD6, ORM1, SERPINB2, TNC, FGF13, C1R, GDPD5, ZC3HAV1, TLR3, KIF26A, CCDC80, IRF1, RHOC, ADAMTS8, STAT2, ADGRD2, CHL1, HTRA3, EXD3, FOXG1, ZBTB20, IFI35, XKR4, IL13RA1, FGF14, EIF4E3, UBE2L6, DHX58, IGFBP5, NBN, RNF213, SOCS3, PLVAP, GPER1, EGFLAM, PARP9, TGM4, GCH1, TRIM25, TNFAIP6, EPSTI1, TMEM158, HSPA8, TTC31, TFAP2A, DRAM1, LTBP2, CAMKK2, IL15RA, RFX5, TIFA, STAT1, APOF, GPR22, GNGT2, ZDHHC4, RHOB, TIMP2, TM4SF18

Column: 13567_2020_793_MOESM8_ESM.xlsx-Type_III_ISGs-Unnamed_13; 13567_2020_793_MOESM8_ESM.xlsx-Type_III_ISGs-Unnamed_22
Caption: DEGs induced by ChIFN-λ in DF1 cells and those in LMH cells revealed that **8**  Additional file 8. Details of chicken types I, II, and III ISGs
Genes (68): MOV10, STAT2, IL15RA, KCNJ5, CCL4, LY6E, TAP2, RSAD2, ZC3HAV1, PARP9, CNP, SAMD9L, TAPBPL, MITD1, EPSTI1, IRF1, PML, EXOC3L1, SNX10, SOCS1, IRF7, DHX58, USP18, IFIT5, IRF9, PATL2, TMEM140, SETDB2, IFIH1, IRF8, SLC2A6, DTX3L, IFI35, EIF2AK2, GBP1, CD7, ERAP1, KLHL10, TTC31, NLRC5, ADAR, CYP1A2, TRAFD1, IFI6, SMCHD1, CD274, STAT1, TLR3, SERPINB1, HELZ2, TAP1, C1S, PARP12, TRIM25, CMTR1, ASPG, MX1, FOXG1, PARP14, UBE2L6, BCO1, GBP7, CMPK2, OGFR, NMI, OASL, ZNFX1, GBE1

Column: 13567_2020_793_MOESM10_ESM.xlsx-Exclusive_type_I_ISGs-Gene_name
Caption: selected for searching of ISRE and GAS elements in each ISG group (Additional file **10**)  Additional file 10. IFN-stimulated response elements (ISRE) and gamma-activated sequence (GAS) elements identified in the promoter region of chicken type I, II and III ISGs
Genes (45): DLX5, CARD9, SLC4A4, IQSEC3, GRIN2B, PAK5, IFI27L2, EDN2, CELSR1, PIGA, LPXN, FBN3, NEURL1B, SLC17A9, POSTN, EPB41L3, ALK, TMPRSS2, KRT18, PANX2, STOML1, RXFP3, ITGB3, DHRSX, DLX6, B3GNT7, KCNF1, FAM110A, FMR1, C3, PLK2, WNT1, BIRC7, PHYHIP, GABRA2, NT5C3B, ADCYAP1R1, SLC26A8, TOX3, ARL10, FSHR, PTPRN2, NUDT13, B4GALNT4, FMO3

Column: 13567_2020_793_MOESM10_ESM.xlsx-Exclusive_type_II_ISGs-Gene_name
Genes (48): CPS1, LRRC31, PDE9A, FSD1L, SERPINF2, NALF1, MEIKIN, FOXL1, AUTS2, TCP11, TRIM66, PCGF5, FAM184B, PLEK, FKBP6, SLC26A1, INHBA, HTR2C, DOC2B, NAV3, NSUN7, ATF3, CARD8, CNTN5, TMEM45A, ADAMTS3, CAPN5, EEF2, CDK14, HOXC4, MDM2, P2RX5, GDPD4, THSD7B, SLC23A3, LRP4, NPM2, PLCB1, NCKAP5, POPDC2, TP73, GATA3, TGFB2, COL17A1, CYP24A1, RNF144B, HPS5, APOA2

Column: 13567_2020_793_MOESM10_ESM.xlsx-Exclusive_type_III_ISGs-Gene_name
Genes (118): TM4SF18, KCND3, ARHGAP8, HELB, RELN, GGT5, MDGA2, GP5, IL23R, TBR1, SLC5A9, TIMP2, TAPBP, IL4I1, MAML2, P2RX7, STK32A, TNC, BAG3, CYGB, PRRX2, CLDN34, XKR4, SLC4A11, ALOX5, PDK4, GP1BA, NR4A3, COL3A1, COL9A3, IL7R, APAF1, GPR22, NPM3, TGM4, SLC17A8, FGF13, SLC13A1, VAT1, S1PR4, TCF24, IL15, HTR2A, B2M, MEGF11, BTN1A1, CNP, CCDC80, GHSR, SH3RF3, LTBP2, DIO2, RAB39A, ARPP21, GLCCI1, CALCOCO2, BMP4, CYP1A2, POU2AF1, PLCXD1, KCNJ5, SEPTIN12, NAMPT, FGF14, CYP7B1, COL8A2, STOX1, INSM2, MUC2, HTD2, AQP1, ASS1, ADM, USP50, CDKN1A, EMILIN2, PHLDA1, POFUT3, SNAI1, NEUROD6, EGFLAM, EXOC3L1, MCTP1, XDH, CALHM5, WNT5B, DRAM1, APOF, HSPA8, OPRM1, ISL2, NUP210L, OLFML1, PPP1R3E, NID2, DDX60, AIPL1, TNFAIP6, MB21D2, NTNG2, IL13RA1, TFAP2A, IGF2, SRD5A2, CD36, CNTN1, CACNA1E, TULP1, KIF26A, GNGT2, ADAMTS5, PLVAP, HTRA3, SH3TC2, WNT7A, RBBP8NL, TNIP3, FOS

Column: 13567_2020_793_MOESM10_ESM.xlsx-I_II_III_ISGs-Gene_name
Genes (65): IRF1, ETV7, CAMKK2, ID1, FOXS1, GBP7, NMI, GBP1, OTP, VSTM2L, STAT1, RBM43, BMP2, PML, EDN1, PARP9, STAT2, CD274, DTX3L, PPM1J, IRF7, TRAFD1, CASP7, ID2, PAQR9, DENND2D, ATOH8, OGFR, BCO1, MX1, PARP14, SAMHD1, C1R, ADA, SETDB2, CCN1, EPSTI1, MOV10, PARP12, SLC2A6, FLT4, TLR3, STING1, LRRC25, ZNFX1, TMEM140, ADAR, PATL2, ZDHHC4, TLDC2, IFI35, IFIH1, C1S, HELZ2, EIF2AK2, IFIT5, IRF9, CCN5, IRF8, UBE2L6, CMPK2, KLHL10, RFX5, RET, TAPBPL

Column: 13567_2020_793_MOESM10_ESM.xlsx-I_II_ISGs-Gene_name
Genes (11): PROX1, SYCP2, NPAS3, NTMT2, PDGFRA, LOXL4, LMOD1, BEST4, LRRC32, MCF2L2, NABP1

Column: 13567_2020_793_MOESM10_ESM.xlsx-I_III_ISGs-Gene_name
Genes (22): NBN, SAMD9L, FABP6, RSAD2, SNX10, PXK, TRIM25, CMTR1, MITD1, HYAL3, C8G, IFI6, IFITM5, USP18, LY6E, ORM1, SMCHD1, TRANK1, ID3, DNAAF8, ZC3HAV1, IFITM3

Column: 13567_2020_793_MOESM10_ESM.xlsx-II_III_ISGs-Gene_name
Genes (80): ZBTB20, CHL1, GPER1, CCL4, ST14, SOCS1, UNC13C, CMTM6, TMEM158, CD83, BMP3, ARMC3, ACSL5, TIFA, VCAM1, IRAG2, NACC2, SLC25A29, SMAD9, TNFRSF11B, EIF4E3, IL7, FGFRL1, IGF2BP2, ST8SIA4, HERPUD1, ACKR4, NOX4, TRPV2, RHOB, ADAMTS8, TRIM58, FNDC3A, CAMK2D, RNF19B, KAZN, PLAAT1, JAK2, ARID5A, CX3CL1, ELMOD1, TASOR2, TRPM6, BEND6, PANX1, NLRC5, EVI2A, CYYR1, SOCS3, SIK1, ERAP1, FILIP1L, SERPINB1, CAMK1D, RHOC, DST, EXD3, POLD4, RASGEF1B, CISH, LIMCH1, NUB1, ASPG, GDPD5, SLCO2A1, FGL2, GBE1, CD7, ADGRD2, GLT1D1, ADGRL4, FLNB, SLC25A47, CPEB1, GCH1, GFPT2, FOXG1, IL15RA, IGFBP5, MYO9A

Column: 13567_2020_793_MOESM4_ESM.xlsx-IFN-α_DF1_DEGs-Symbol
Caption: 198 down-regulated DEGs were identified in ChIFN-λ- stimulated DF1 cells (Figure 2A, Additional file **4**)  Additional file 4. Properties of identified DEGs
Genes (235): EIF2AK3, IQCK, MOV10, HK3, DGKK, CCN5, ACSBG2, EPSTI1, SYCP2, PHYHIP, LRRTM4, CEBPB, SMCHD1, ID2, ALK, OSGIN1, SPATA7, TAPBPL, PXK, TRANK1, RFX5, GIN1, SAMHD1, APOC3, PHLDA3, SYPL1, GPR142, LRRC32, TLDC2, MOK, ARHGAP27, PPM1J, SNX10, MCF2L2, CHAC1, NTMT2, FBN3, KCNF1, OTP, DCBLD1, SNCG, CELSR1, IRF8, IRF1, NPAS4, ADRA2B, SLC26A8, APC2, SCD, BCO1, RSAD2, VSTM5, APOA4, IL11, PAQR9, LY6E, TOX3, DAB2, ATP8B3, IRF7, MISO1, GFAP, TAP2, PARP12, TMEM140, PPEF1, SAMD9L, PSD2, GRIN2B, RET, KCTD12, IFITM3, C8G, COPRS, CD274, PHOSPHO1, FABP6, ZNFX1, ORM1, GBP1, LPXN, ABCG5, DLX5, STAT2, ABCB11, FLT4, NCF4, IFITM5, IFIT5, MPND, CAT, GABRA2, KALRN, SPDYA, PARP14, IFI27L2, MOGAT1, DNAAF8, TRIM25, EPB41L3, B4GALNT4, CMTR1, LRRC25, COL23A1, C1R, ZDHHC4, DHRSX, KLHL10, MX1, EIF2AK2, MMP9, INS-IGF2, POSTN, SLC17A9, PDGFRA, FMR1, ADCYAP1R1, ATF3, IRF9, F8, PANX2, SLC4A4, INPP5D, CARD9, SLC7A11, WNT1, OASL, ZC3HAV1, BMP2, LMOD1, SLC2A6, VSTM2L, CASP7, FNDC4, SLC1A4, FAM110A, NT5C3B, C1S, NBN, IFIH1, PARP9, STING1, KRT18, NPAS3, EDN2, SH3GL3, GPT2, TLR3, STOML1, HELZ2, DTX3L, PIGA, PIGY, PSAT1, ID3, NUDT13, STAT1, NEURL1B, OGFR, DHX58, WDR25, UBE2L6, FOXS1, KCNJ4, ITGB3, CYSLTR1, AMHR2, VAMP1, FSHR, IFI6, PLK2, TAP1, PPEF2, RXFP3, CMPK2, ETV7, ADA, GPR153, CPED1, PTPDC1, PROX1, BEST4, CLGN, CCN1, SETDB2, CAMKK2, TRAF3IP2, HPGDS, SLC6A9, B3GNT7, PAK5, UNC13D, FMC1, IFI35, FMO3, SESN3, DLX6, PTPRN2, TMPRSS2, HACD4, ATOH8, PML, EDN1, SLC12A8, G0S2, NMI, MITD1, C3, MIOX, TTC31, USP18, PATL2, UNC5A, ADAR, BIRC7, PSPH, CADM1, RBM43, ID1, ADHFE1, ADM2, TRAFD1, NCMAP, C1QTNF2, DENND2D, CORO2A, GBP7, ARL10, IQSEC3, LOXL4, HYAL3, DOK2, NABP1, MXD4, GRHL1

Column: 13567_2020_793_MOESM4_ESM.xlsx-IFN-γ_DF1_DEGs-Symbol
Caption: 198 down-regulated DEGs were identified in ChIFN-λ- stimulated DF1 cells (Figure 2A, Additional file **4**)  Additional file 4. Properties of identified DEGs
Genes (335): IFI35, SLC23A3, TLDC2, IGFALS, RBM43, SLCO2A1, TRPV2, TMEM158, BMP2, MOGAT1, HS3ST3B1, EIF2AK3, PLCB1, FKBP6, UNC5A, TP73, TMEM268, TNFRSF11B, IRX1, TASOR2, C1S, CMTM6, SLC2A12, IRF8, BEST4, COL17A1, CDCP2, COXFA4L3, LSS, DENND2D, TRAFD1, CD83, MCF2L2, C1orf167, OGFR, KLHL10, LRRC32, PELI2, CD200R1L, TRPM6, SNAP91, SPDYA, AMY1A, FOXG1, SLC25A47, GFPT2, WNK4, SULT1E1, SOCS3, MX1, ZNFX1, ASPG, CHL1, PLEK, ABCB9, MEIKIN, CX3CL1, CORO2A, METTL23, GPER1, FLNB, CCL4, FGFRL1, POLD4, C1QTNF6, CAMK1D, RNF144B, ST8SIA4, NPM2, SOCS1, SLC25A29, ACSL5, PLXNB1, IL7, NPAS3, CASP7, WASF1, ID1, NLRC5, STEAP4, SERPINI1, NABP1, UNC13C, PSD2, PPEF2, NOX4, FGL2, IGFBP5, HERPUD1, SYCP2, LRP4, UBE2L6, RFX5, KAZN, FOXF1, CNTF, SLC26A1, CCN5, ADRA2B, VAMP1, TMEM74, TMEM116, MDM2, ERAP1, RHOC, NALF1, DOC2B, RPH3AL, EDA, P2RX5, JAK2, C3, IRAG2, NAV3, GATA3, CAMK2A, LRRC31, COA6, SLC25A48, ADRB2, ID2, KCNAB2, G0S2, TCP11, SETDB2, GBP7, APOC3, TGFB2, KCNJ4, TAPBPL, CAPN5, NSUN7, CYP24A1, STAT1, HOXC4, ABCB5, CPS1, FSD1L, ADA, TRIM66, SCD, SLC2A6, EXD3, SERPINF2, CNGA2, NUB1, ARMC3, RET, ACKR4, LOXL3, P3H2, GDPD5, ALB, GCH1, ODAD4, SERPING1, RASGEF1B, CD7, ADAMTS3, PAQR9, CARD8, EIF4E3, VSTM2L, DTX3L, EDN1, GDPD4, HELZ2, SERPINB1, SLC12A8, GFAP, GLT1D1, CHRNB2, EIF2AK2, CDK14, HPGDS, TMEM45A, STAT2, LOXL4, PTPRK, CCN1, PRLH, ADAMTSL1, LIMCH1, TF, TIFA, SYPL1, PARP9, NMNAT2, FNDC3A, NCKAP5, CAMK2D, PITHD1, CD274, RAB32, PANX1, TAP1, IRF9, TLCD4, APOA2, IFIT5, EVI2A, CSMD2, H1-0, IFIH1, IL11, SH2D3C, CYSLTR1, ARID5A, MYO9A, PDGFRA, FIBP, KLF15, PROX1, KIF17, IRF1, INPP5D, CTNND2, SEC16B, ADAMTS8, BDKRB2, RHOB, ADGRL4, FBLIM1, CAMKK2, CFAP91, GADD45A, RNF19B, TMEM140, BEST2, THSD7B, CNTN5, CPEB1, MPND, FOXS1, FADS2, FILIP1L, ABLIM1, PLAAT1, APOA4, AUTS2, ST14, COL25A1, CFP, LRRC25, STING1, ZBTB20, ADGRD2, ATF3, SERPINF1, ETV7, ACSBG2, DGKK, ZDHHC4, GBP1, FDPS, LACC1, HK3, MOV10, RGMA, TRAF3IP2, IL15RA, GBE1, GABRP, IGF2BP2, PARP12, PML, FAM180A, FLT4, TLR3, PATL2, TRNP1, CADM1, NMI, ELMOD1, EEF2, PCGF5, PDE9A, LMOD1, TIMP3, FRMPD3, TUBA1C, BCO1, MIOX, SCNN1A, APC2, PHOSPHO1, NACC2, PDE5A, PHLDA3, ATOH8, VILL, IL2RA, C1QTNF2, CISH, TAP2, CYYR1, FOXL1, SMAD9, OASL, EPSTI1, MISO1, ITGB2, HPS5, C1R, CYP4V2, HTR2C, POPDC2, RAPGEF3, SLC44A3, FHIP1A, DST, INHBA, FAM184B, SAMHD1, BBS10, BMP3, DIXDC1, SAXO2, FGF1, OTP, SUCNR1, BEND6, PPM1J, CMPK2, VCAM1, NTMT2, NPAS4, TMOD1, ADAR, SIK1, PARP14, GLUL, IRF7, ABCG5, TRIM58

Column: 13567_2020_793_MOESM4_ESM.xlsx-IFN-λ_DF1_DEGs-Symbol
Caption: 198 down-regulated DEGs were identified in ChIFN-λ- stimulated DF1 cells (Figure 2A, Additional file **4**)  Additional file 4. Properties of identified DEGs
Genes (306): PSAT1, TF, BMP6, RASGEF1B, FNDC3A, PKHD1, METTL23, PSD2, IFITM3, DST, TRPM6, EFCAB10, NUB1, PRRX2, ADRA2B, KAZN, FLNB, GPER1, KLF15, ZC3HAV1, ADRB2, CD274, CMTR1, DHX58, IL23R, C1QTNF2, BMP3, IRF9, RBM43, LIMCH1, CCL4, SETDB2, IRF8, PPM1J, GCH1, EDA, MOV10, ST14, EDN1, RUBCNL, VSTM2L, NR4A3, TIMP3, GPT2, SMCHD1, TRAFD1, ACSL5, CORO2A, IRX1, ADA, IFI6, NRN1L, DENND2D, TAP2, NR4A1, ID1, GBP7, SOCS1, ISL2, TTC31, MAPK10, IRF7, GDPD5, ELMOD1, PPEF1, APOA4, CAMK1D, FOXG1, SCD, SIK1, CALCOCO2, CGREF1, VCAM1, OLFML1, BDKRB2, ADAMTS10, SLC2A6, USP18, CNP, SYPL1, UBE2L6, SOCS3, EVI2A, IGF2BP2, DAB2, SLC12A8, PLAAT1, IL11, CMPK2, NLRC5, TRPV2, TNIP3, KCNJ4, DNAI1, MCTP2, CAPN6, ASS1, CISH, ZNFX1, ST8SIA4, CIMAP2, TAS1R1, XKR4, RHOB, VTN, EXOC3L1, ARID5A, STEAP4, NACC2, CMTM6, GALNT17, CHGB, VAMP1, EPSTI1, IGFALS, ADGRD2, ATOH8, MITD1, ACKR4, BMP2, GBP1, SLC25A29, FGL2, ETV7, MIOX, CMC2, CD83, HK2, PTGFR, CYYR1, NDST3, RSAD2, HPGDS, ERAP1, APOC3, TRIM25, C8G, TNFRSF11B, IFI35, FGFRL1, KCNJ5, TMEM140, FOXS1, GGT5, GNGT2, STAT1, CTNND2, RELN, TIFA, OGFR, LRRTM4, CCN1, UCHL1, HELZ2, IL15RA, BEND6, RFLNA, RDH10, SAMHD1, NHERF4, CADM3, COXFA4L3, CNGA2, ABCG5, TLDC2, EIF2AK2, TRIM58, PDE4C, CHL1, CX3CL1, ASPG, NOX4, KCTD12, RFX5, RHOC, KLHL10, ADGRL4, TAPBP, ARHGAP27, PHLDA3, CAMK2A, IFIT5, ID3, SCN2B, LPAR1, IRF1, ZBTB20, ORM1, CYP4V2, HK3, DTX3L, UNC5A, ACSBG2, CCN5, INPP5D, CYSLTR1, APCDD1, C1R, EXD3, CYP1A2, TRANK1, OASL, STC2, SLCO2A1, ACCSL, LDHD, VILL, GBE1, IRAG2, NAMPT, TLR3, PAQR9, HPX, CECR2, ADAMTSL1, DNAAF8, OTP, LRRC25, RNF19B, INS-IGF2, ITGB2, PANX1, CAMKK2, CASP7, FAM180A, STING1, TMEM116, PLVAP, GLT1D1, SERPINB1, ALB, ADAR, CPEB1, LACC1, BCO1, ABLIM1, CDHR2, ID2, CHAC1, HERPUD1, IGFBP5, FADS2, UNC13C, RAB39A, PPEF2, EIF2AK3, G0S2, HTD2, SNX10, LY6E, TAPBPL, F8, PATL2, PITHD1, MAP3K19, POLD4, PLXNA2, FILIP1L, C1S, WNT5B, ABI3, FLT4, RCSD1, EIF4E3, DGKK, JAK2, CAMK2D, C3, PRICKLE1, TMEM158, GFPT2, HIF3A, PARP9, CRACR2B, SLC25A47, TASOR2, MYO9A, HYAL3, KLF2, PARP14, TAP1, PML, TEX14, IFIH1, RET, SMAD9, CPED1, LOXL3, SNAI1, PARP12, CCDC73, NMI, SAMD9L, ARMC3, COL25A1, CD7, STAT2, MX1, SERPING1, ZDHHC4, SLC2A12, VAT1, FABP6, PLXNB1, ADAMTS8, GABRP

Column: 13567_2020_793_MOESM4_ESM.xlsx-IFN-λ_LMH_DEGs-Symbol
Caption: 198 down-regulated DEGs were identified in ChIFN-λ- stimulated DF1 cells (Figure 2A, Additional file **4**)  Additional file 4. Properties of identified DEGs
Genes (371): APOF, ESAM, DNAH12, STAT1, SOX2, RBM24, CMTR1, DBNDD1, CALHM5, PRKG1, GBE1, CX3CL1, NID2, SNX10, TRAFD1, ZC3HAV1, TLR3, NLRC5, IRF8, IL7, KIAA0408, DYNC2H1, IRF7, GPNMB, CCDC80, RGCC, OPCML, KIF25, C1S, BCAT1, DNALI1, NAAA, UNC5A, TM4SF18, TCF24, IGF2, SOCS1, LRRC3B, PHOSPHO1, LRRC56, KIF26A, IFIT5, ADAMTS14, HTRA3, GPR22, MITD1, PPP1R3C, TIMP2, HACD4, CD38, BATF, PRSS12, FOS, TFEC, PARP12, CETP, KLHDC8A, INF2, HELB, RGS5, MCTP1, EMILIN2, KCNJ5, TMEM140, STAT2, SLC7A11, FBN2, CMPK2, SRL, DUSP26, SLC2A6, LY6E, PRKCQ, PCP4L1, BMP4, CYP7B1, RPH3AL, CD300LF, PARP14, RNF152, PLPPR3, GP5, RNF182, MGAT5B, TRPC5, PKHD1, SGPP2, CACNA1E, BCO1, OLFM1, C10orf67, DNER, TRIM66, SLC13A1, PLGLB1, SETDB2, APAF1, TPPP, TBR1, PATL2, KANK4, IL15, BRINP1, RXFP3, ASB14, ATP8A2, DACH1, BOLL, GDA, DTX3L, ABCA1, NDRG1, MAT1A, TNC, PLXNA2, ASPHD2, SH3RF3, TMEM109, XDH, HTR2A, PML, SOST, OGFR, HIF3A, OSTN, MYO7A, AQP1, SEZ6L, NIBAN1, NEUROD6, DIO2, TGM4, ST8SIA2, TM6SF2, CD36, BTN1A1, CHRM3, PCGF2, IL15RA, EPSTI1, SYT17, ARPP21, DYNLT2, CNTN1, IFI35, GJD4, COL24A1, AQP9, BRD2, TMSB4Y, TMEM72, MUC2, B2M, SLC30A8, ANKRD22, SLC7A1, PIPOX, CYP1A2, SLC1A6, SPAG6, GPR183, FRMPD4, GBP1, TCEA3, LZTS3, OLFML3, AGXT, TAP1, KCNH2, DDO, PDK4, SLC4A10, DHX58, AK8, POFUT3, SLC22A23, OASL, TAP2, PPP1R3E, ALOX5, TRAF3IP3, USP50, ACVR2B, IL13RA1, CFAP77, IFITM5, AFAP1, GBP7, MTHFD2, SNAI1, PLCXD1, MDGA2, RGS14, TMEM116, IGFBP5, RAP1GAP2, OLFML2B, ENDOV, NTNG2, ATP8B4, MB21D2, TRIM25, MAML2, IL7R, TDRD1, CARD10, ZNFX1, RBPMS2, FGF13, MX1, SLC7A5, KIAA1755, CCKBR, PITX3, PARP9, CDKN1A, CRACDL, IRF9, RGS7, EIF2AK2, FOXG1, CD7, FXYD2, COL3A1, SERPINB1, RIPOR2, SLC4A11, TTC24, KCND3, FOXO6, BAG3, MST1, ERAP1, NUP210L, SLCO4A1, PHLDA1, LFNG, SPATA1, SAMD9L, DDHD2, SRD5A2, INSM2, KCNQ2, MKX, TTC31, TFAP2A, SLC16A5, HHIP, WNT5B, COL9A3, PXDC1, NMI, CD274, GP1BA, ARHGAP8, TRPM2, EGFLAM, STOX1, RHOBTB3, GRIFIN, HSPA8, EN1, RAPGEF4, PXK, MAP3K7CL, NPM3, DDX60, PAK6, HGD, SH3TC2, DAO, ALDH18A1, FAT2, CHAC1, SLC2A2, TNFAIP6, MEGF11, TAPBPL, ENTPD1, PRR15L, ABLIM1, DRD1, SLC5A9, RNF213, SLC2A12, DHRS12, MCAM, PGC, CABP1, CORO2A, GLCCI1, PAPPA, CLCA2, STK32A, RFESD, GHSR, SLC13A3, ACSM3, ISM1, IL4I1, SEC14L2, CNP, COL15A1, GFOD1, ADAMTS5, RBBP8NL, PHGDH, DOK2, RSAD2, SMCHD1, SUMF1, SERPINB2, KLHL10, IFI6, LTBP2, COL8A2, S1PR4, ARHGAP45, KLHDC7A, IFIH1, PLEKHG7, IRF1, APBB1IP, WNT7A, IL22RA2, MMP9, NRTN, CYGB, P2RX7, SLC18A2, NBN, TMEM121, FGF14, ASPG, HELZ2, DRAM1, SLC23A1, AIPL1, OPRM1, ADM, SCG2, ADAR, JCAD, DDIT4, USP18, CYSLTR1, MAP6, NCAN, TMEM278, KALRN, CLDN34, CLCN2, G0S2, EXOC3L1, CCL4, CABP7, POU2AF1, CELA2A, TENM4, MIOX, MOV10, TNIP3, LPAR4, RNF122, SLC12A5, TULP1, PSPH, SLC17A8, UBE2L6, NMB, PLXDC1
